Paper: PMC12820338
Source: Rummagene, which extracts columns of genes from supplementary tables. Genes are given as human symbols even where the study used another organism, and not in the table's order.

Column: 41467_2025_67427_MOESM9_ESM.xlsx-Sheet1-Supplementary_Data_5_The_high_trans-interaction_top5_100Kb-size_bins_with_high_Alu_density_0_2_of_human
Genes (343): A4GALT ABCD4 ABL1 ACO2 ACOT1 ACOT2 ACOT4 ADAM11 ADPGK ADSL ALDH6A1 APEX1 APOBEC3A APOBEC3B APOBEC3C APOBEC3D APOBEC3F APOBEC3G APOBEC3H APOBR AREL1 ARHGEF18 ARL11 ASCC2 ASS1 ATP5MGL ATP5MJ ATP5PO ATP6V1D ATXN3 BAIAP2L2 BBOF1 BBS4 BIK BMERB1 BOLA2 BOLA2-SMG1P6 BRWD1 BTG3 C11orf86 C22orf31 C9orf50 CCDC117 CCDC134 CCDC157 CCDC88C CCNDBP1 CCT8 CDC42BPB CDR2 CERCAM CGNL1 CHADL CHEK2 CHMP4A CIMAP1C CIZ1 CLN3 CLYBL CPSF2 CRAT CRYL1 CRYZL1 CSDC2 CSNK1E CSPG4 CSRNP2 CTDSPL2 CXADR CYB5R3 DBF4B DENND1A DENND4A DEPDC5 DESI1 DHRS1 DLST DNAJB7 DNM1 DOLK DONSON DYNC2I2 EBPL EIF3CL EIF5 ENTPD5 EP300 EPB42 ERBB2 ERVH48-1 ETFA EVPLL EXOC3L4 EXOSC2 FAM78A FCF1 FGF19 FGF4 FLT3 FOS FRMD5 FUBP3 FZD2 GAPVD1 GARIN2 GART GET1 GET1-SH3BGR GJC1 GLE1 GMPR2 GOLGA2 GOLGA6L1 GOLGA6L25 GOLGA8G GOLGA8K GOLGA8M GOLGA8O GOLM2 GPATCH8 GRB7 GTF2F2 HAUS2 HEATR4 HLCS HMGB1 HMGN1 HNRNPA1L2 HSCB HYPK IFT88 IKZF3 IL27 ITPKA ITSN1 KCNRG KCTD4 KIF24 KLHL33 KPNA3 KREMEN1 L3MBTL2 LATS2 LBHD2 LETMD1 LIN52 LRRC57 LRRC8A LTBP2 LTK MAFF MAP2K5 MAP3K7CL MAPKBP1 MARK3 MCAT MCHR1 MDP1 MEGF11 MEI1 MFAP1 MGA MICU2 MIEN1 MIGA2 MPV17L MRPL57 MRTFA MTMR3 N4BP2L2 NAGA NDC80 NDUFA6 NDUFB1 NDUFV3 NEDD8 NEDD8-MDP1 NEK3 NEK5 NEK9 NFAM1 NIPA1 NOMO2 NOMO3 NOP9 NPIPA1 NPIPA5 NPIPA7 NPIPA8 NPIPA9 NPIPB11 NPIPB12 NPIPB4 NPIPB5 NPIPB7 NT5C2 NTNG2 NUP188 NUP214 NXF1 ODF2 OSGEP PALS1 PAN3 PARVB PATL2 PC PDE8A PDS5B PDXDC1 PHETA2 PHF11 PHF5A PHYHD1 PIBF1 PIF1 PIGH PIGP PIP4P1 PKN3 PKNOX1 PLA2G6 PLEK2 PLEKHH1 PLEKHO2 PMM1 PNP POLDIP3 POLR3H POMT1 PPARA PPP1R13B PPP4R3A PROX2 PRRC2B PRRT1B PTGR2 RAB11A RAB27A RABGGTA RANGAP1 RAPGEF1 RBX1 RCBTB1 RD3L RIPPLY3 RNF215 RNF38 RPAP1 RWDD2B SAMM50 SAP18 SCAF4 SCUBE1 SEC14L2 SERF2 SERINC4 SET SF3A1 SGSM3 SHMT1 SKA3 SKOR1 SLC11A2 SLC15A1 SLC25A17 SLC25A25 SLC28A1 SLC3A2 SLX1B SMCHD1 SMCR8 SMDT1 SNAP23 SNU13 SOD1 SON SPG11 SPRYD7 SPTAN1 SREBF2 ST13 ST6GALNAC6 STARD9 STX5 SUGT1 SULT1A4 SWI5 SYN3 TBC1D10A TBC1D13 TCF20 TDRD9 TEF TEP1 TEX54 TFCP2 TGM1 TIAM1 TINF2 TMED10 TMEM184B TMEM229B TMEM266 TMEM62 TNRC6B TOB2 TOP3A TPTEP2-CSNK1E TRIM13 TSPO TSSK4 TTBK2 TTC28 TTC3 TTLL12 TYRO3 UBAP1 UBAP2 UBE2L5 UBR1 USP12 USP16 VRTN VSX2 WBP2NL WDR5 WDR74 WDR76 XBP1 XPNPEP3 XPO4 XRCC6 YLPM1 YWHAH ZC2HC1C ZC3H7B ZDHHC12 ZDHHC20 ZER1 ZNF410 ZNF609 ZNRF3
